Gene lists read by software from the paper's tables and supplementary files (Rummagene). Names were converted to human gene symbols, whatever the organism studied; row order is not kept.

Genes (38): INPP4A, IDH3A, IMPA1, TRPV4, GLS, NDUFS5, TECTB, PRKCB, HOMER3, SLC38A2, IQCE, GRM2, ACO1, GABRR2, ATP5PD, MYO7A, MYO6, HK1, IDH1, CS, PLD1, GABRB1, GABBR2, NDUFA6, PFKM, PLCB1, OTOF, GLS2, INPP5A, HK3, SLC38A1, GNAO1, NDUFA1, CACNA1F, GLUD1, HK2, MIOX, OTOA
Column: animals-14-00199.nxml-Table_3-Gene_Name

Paper: PMC10812818
